Source: Rummagene, which extracts columns of genes from supplementary tables. Genes are given as human symbols even where the study used another organism, and not in the table's order.

Genes (45): AKR1B10, AKR1B15, AKR1C1, ALDH1L1, ALDH3A1, AP1M2, B4GALNT1, BTNL8, C9, CABYR, CLDN4, CPLX2, EGF, FBXW10, FBXW10B, FLNC, GPX2, GSTA2, HHIPL2, LGALS4, ME1, MPZ, MSC, MYO7B, NPC1L1, NQO1, NRG1, PANX2, PDZK1IP1, PIGR, SAMD5, SFN, SLC22A11, SLC22A12, SLC5A11, SPP1, TGM3, TINAG, TMEM92, TRIM16, TRIM55, UGT2A1, UGT3A1, VSIG10L, WNT3A
Column: 12672_2025_3017_MOESM2_ESM.xlsx-Sheet2-Gene

Genes (1362): A4GNT, ABCA4, ABCB1, ABCB6, ABCB8, ABCC10, ABCC2, ABCC3, ABCF2, ABHD4, ABLIM3, ACAD11, ACAD9, ACER1, ACOX3, ACSM2B, ACTR3C, ADAM11, ADAM15, ADAM19, ADAM22, ADAMTS18, ADAMTSL5, ADCK5, ADCY10, ADD3, ADGRF4, ADGRG1, ADGRV1, ADPRM, ADRA2C, AEBP2, AGAP3, AGMAT, AGXT2, AIRE, AK4, AKAIN1, AKAP5, AKIP1, AKR1A1, AKR1B10, AKR1B15, AKR1C1, AKR1C2, AKR1C3, AKR1C4, ALDH1A1, ALDH1L1, ALDH3A1, ALDH3A2, ALG2, ALG3, ALKAL1, ALOX12B, ALX4, AMHR2, AMOTL2, ANGPT2, ANGPT4, ANKRD34B, ANKRD34C, ANKRD49, ANKRD50, ANKS4B, ANO3, ANO5, ANXA2, ANXA3, AP1B1, AP1M2, AP1S1, AP3B2, APCDD1, APLN, APOA2, APOC2, APOLD1, APOM, AQP2, AREG, ARG1, ARHGEF10, ARHGEF16, ARHGEF33, ARHGEF5, ARHGEF9, ARID4B, ARL4A, ARPC1B, ARSL, ART3, ASAP2, ASB13, ASB15, ASCL1, ASF1A, ASPH, ASPRV1, ASXL1, ATF7, ATIC, ATOH7, ATP4B, ATP6V1B1, ATP6V1C1, ATPSCKMT, ATXN7L3B, AUH, AVIL, AXIN1, B3GALT5, B3GLCT, B3GNT5, B4GALNT1, B4GALNT3, B4GALT4, B4GALT7, BAG2, BAIAP2L1, BAP1, BCAN, BCAR3, BCORL1, BEX1, BHMT2, BICDL1, BICDL2, BID, BLVRA, BLVRB, BMP7, BMP8B, BMPR2, BNIP3L, BPIFA1, BRD3, BRMS1L, BTBD17, BTBD3, BTN2A1, BTNL8, BYSL, C2CD4C, C2CD5, C5AR2, C8G, C9, CA4, CA5B, CA8, CABYR, CACNA1I, CACNA2D2, CACNA2D3, CACNB4, CACNG1, CACNG4, CADPS, CAMK2B, CAPN10, CAPN12, CAPN7, CAPRIN2, CARD16, CARF, CARMIL1, CARS2, CASP1, CAV3, CBLC, CBLN2, CBR1, CBR3, CCDC121, CCDC125, CCDC134, CCDC146, CCDC160, CCDC169, CCDC61, CCDC88B, CCK, CCL15, CCN1, CCNG2, CCT3, CD109, CD5L, CDC25C, CDH22, CDK18, CDON, CEACAM1, CEL, CEP112, CEP44, CEP63, CEP70, CES1, CES5A, CFAP20DC, CGGBP1, CHKA, CHRM4, CHSY1, CIDEC, CIMAP2, CKB, CKLF, CLCF1, CLDN4, CLDND1, CLHC1, CLIP4, CLK1, CLN3, CLN6, CMA1, CMBL, CNTNAP5, COL11A2, COL25A1, COL4A5, COL4A6, COL5A3, COQ8B, CORIN, COX20, CP, CPLX2, CRABP1, CREG1, CRH, CRP, CRYBB2, CSGALNACT2, CSN2, CSNK2A1, CST4, CTAGE4, CTBP2, CTNNA2, CTNNAL1, CTNND2, CYB5R5, CYC1, CYP2C18, CYP46A1, CYP4B1, CYP4F11, DAAM1, DAAM2, DACH1, DAP3, DAPK2, DAPL1, DCAF12L2, DCAF13, DCAF7, DCDC1, DCHS2, DCUN1D3, DDC, DDX41, DEFB126, DGAT1, DGKG, DHX40, DIP2C, DIPK1A, DIPK2A, DKK1, DKK3, DLC1, DLEC1, DLK1, DLL4, DLX3, DLX5, DLX6, DMBX1, DMPK, DNAJB5, DNAJC12, DNAJC25-GNG10, DNAJC27, DNAJC5G, DNAJC6, DPH2, DPP10, DPY19L2, DPYSL5, DRC1, DRC10, DRD5, DRP2, DSCAM, DSTN, DUS2, DUSP13B, DUSP23, DYRK1B, EARS2, EBNA1BP2, EDC3, EEF2KMT, EGF, EID3, EIF1AX, EIF3H, EIF4A2, ELAVL1, ELAVL2, ELF2, ELFN1, ELOVL6, ELP1, EML1, EMX1, EN2, ENAM, ENOX1, ENPP5, ENPP7, ENTREP2, ENY2, EPB42, EPHA6, EPHA7, EPHX1, ERCC2, ERF, ERICH1, ERICH5, ERP27, ESM1, ESPNL, ESRP1, ESRRB, ETFB, ETFRF1, ETV4, ETV5, EVPLL, EXOSC4, F2, F2RL1, FAH, FAHD1, FAM131A, FAM167A, FAM78B, FANK1, FBXL18, FBXW10, FBXW10B, FBXW2, FCSK, FERMT2, FETUB, FGF20, FGF5, FGFR1OP2, FHL1, FKBP6, FLAD1, FLNC, FLYWCH1, FNDC4, FOXA3, FOXC1, FOXD2, FOXE1, FRG2C, FRMD5, FRMD7, FRMPD2, FRRS1L, FRS3, FST, FTCD, FTH1, FTL, FUT6, FUZ, FZD9, G6PD, GABBR2, GABRA5, GABRR3, GADL1, GAGE10, GALM, GALNT15, GALNT3, GALNT9, GALR3, GARNL3, GBA3, GBE1, GBP2, GBP7, GCKR, GCLM, GCN1, GCNT2, GCNT3, GDF11, GDF7, GDPGP1, GFRA3, GFRA4, GGT1, GGTLC2, GH2, GHRH, GJA1, GJB6, GLB1L, GLB1L2, GLP1R, GLRA3, GLRX, GMIP, GNAL, GNAQ, GNG4, GOLGB1, GOLT1A, GP6, GPAA1, GPAT3, GPATCH4, GPATCH8, GPC3, GPCPD1, GPI, GPR137C, GPR142, GPR15LG, GPR27, GPR45, GPX2, GPX5, GRAMD2A, GRINA, GRK6, GRM3, GRM7, GRWD1, GSR, GSS, GSTA1, GSTA2, GSTM1, GSTO1, H2AC15, H2BC26, H2BC9, H3C8, H4C9, HAPLN1, HAUS6, HBD, HBG1, HDGF, HDHD5, HECTD2, HECTD3, HEMGN, HES7, HEXA, HGH1, HHIPL2, HIF3A, HINT1, HKDC1, HMGA1, HMGA2, HMX1, HMX3, HNRNPA1L2, HOATZ, HOOK3, HOXC10, HOXC5, HOXC9, HRCT1, HRG, HRNR, HS3ST4, HSD11B2, HSD3B7, HSPA4, HTATIP2, IER3, IFRD2, IFT46, IGDCC3, IGF2, IGFBP2, IGFL4, IGLON5, IGSF10, IK, IKBKE, IKBKG, IL15, IL15RA, IL17D, IL27RA, IL32, IL33R, IL36RN, IL5RA, IMPA2, INAVA, INPP1, INS-IGF2, INSL4, INSYN1, INTS1, IQCN, IQGAP3, IRF1, IRF5, IRX3, ITGA2B, ITGA7, ITGAM, ITGAV, ITIH1, ITPK1, JADE1, JAKMIP3, JARID2, KANK2, KANK4, KANSL2, KAT6B, KAZN, KBTBD11, KCNAB1, KCNH5, KCNH6, KCNH8, KCNJ11, KCNRG, KCNS1, KCTD1, KCTD19, KDM2B, KDM6B, KIAA0513, KIAA0930, KIF1A, KIF27, KIF5C, KIR2DL3, KIR3DL1, KIZ, KLHDC2, KLHDC4, KLHDC8A, KLHL15, KLHL24, KLHL35, KLK5, KNOP1, KPNA1, KPNA7, KYNU, LAD1, LARGE2, LATS2, LDLRAD1, LDOC1, LEP, LGALS3BP, LGALS4, LHFPL1, LHX4, LIPE, LIPH, LITAF, LIX1, LMAN2, LMNA, LMO1, LMTK1, LMX1B, LOX, LPO, LRG1, LRP10, LRP2BP, LRRC1, LRRC28, LRRC34, LRRC36, LRRC49, LRRN1, LRRTM2, LSM14B, LTB4R, LTBP1, LY96, LYPD1, LYPD2, LYPD6, MAF, MAFG, MAGEE2, MAGEF1, MAGI3, MAL2, MAP2, MAP3K14, MAP3K19, MAP7D2, MAPK4, MAPKAPK2, MAPRE1, MAPRE2, MAS1L, MATN3, MB, MBD5, MBTD1, MCHR1, ME1, MECP2, MED12L, MED13, MED21, MED29, MEPCE, MEX3D, MGAT4B, MGAT5B, MGST1, MIF, MINAR1, MIS12, MKNK2, MLEC, MLNR, MMP23B, MMP8, MNX1, MOB4, MOCOS, MOGAT3, MPIG6B, MPLKIP, MPV17L, MPZ, MR1, MRAP, MRPL13, MRPL24, MRPS11, MRPS33, MSC, MSL2, MTDH, MTHFR, MTMR11, MTTP, MUC20, MUC21, MVP, MYADM, MYBPC1, MYD88, MYH14, MYH3, MYLIP, MYO7B, MYOM2, MYT1L, NAA20, NAALADL2, NABP1, NAPRT, NAT8, NAXE, NCALD, NCF2, NCK2, NCOA3, NCOA5, NDEL1, NDST3, NDUFA10, NDUFAF6, NDUFS2, NECAB2, NEIL3, NETO2, NEXMIF, NFAT5, NFE2, NFKB2, NFKBIE, NFYB, NHLH2, NHSL3, NINJ2, NKAPD1, NKPD1, NKX2-1, NLE1, NLGN1, NLRP6, NOP16, NPC1L1, NPHP3, NPL, NPNT, NPTX1, NPY1R, NPY2R, NQO1, NR0B2, NR1I2, NR2F1, NRCAM, NRG1, NRSN1, NRXN1, NSMCE2, NTF4, NUDC, NUDT11, NUDT14, NXPH2, NXPH3, OAT, ODAD2, ODAM, OLIG3, OPA3, OR12D2, OR2H1, OR52W1, OSBPL11, OSGIN1, OSGIN2, OTC, OTOP3, OTP, OVOL1, OXCT1, OXSR1, P2RY2, P2RY6, PAK3, PAK4, PALM3, PAMR1, PANX2, PAPSS2, PAQR5, PARD6A, PARP10, PARP12, PATJ, PAX2, PAX6, PAX8, PBX2, PCCB, PCDH19, PCDHA7, PCDHA8, PCDHB12, PCDHB13, PCDHB14, PCDHB15, PCDHGA6, PCDHGA7, PCDHGB3, PCDHGC3, PCDHGC4, PCGF3, PCGF5, PCMTD2, PCNP, PCNX3, PCSK1N, PDCD2L, PDCD4, PDE10A, PDGFC, PDGFD, PDZD2, PDZK1IP1, PEBP4, PEG3, PELO, PER2, PES1, PEX13, PGAM2, PGD, PHC3, PHF2, PHLDA1, PIGR, PIGW, PIK3AP1, PIK3C2G, PIR, PITPNM3, PKD1L2, PKHD1, PKIB, PLAAT2, PLAGL2, PLCG1, PLCL2, PLD5, PLEC, PLEK2, PLEKHA4, PLEKHA5, PLEKHF1, PLEKHG4, PLEKHG4B, PLGLB2, PML, PMM2, PNLIPRP3, POFUT4, POGLUT1, POLN, POLR2K, POLR2M, POLR3E, POLR3G, POMGNT1, POP4, PPARGC1B, PPBP, PPCDC, PPEF1, PPFIBP1, PPM1F, PPP1R14C, PPP1R17, PPP1R3G, PPP6R3, PPT2, PRAP1, PRDM13, PRDM5, PRDX1, PRDX6, PRG4, PRIMA1, PRODH2, PROM2, PRSS22, PRUNE2, PSD2, PSG1, PSG3, PSG4, PSG5, PSMA5, PSMB8, PSORS1C2, PTAR1, PTCH2, PTDSS1, PTF1A, PTGFRN, PTGR1, PTK7, PTPRN2, PTPRS, PTX3, PUF60, PVALEF, PYCARD, PYCR3, QPRT, RAB11B, RAB17, RAB19, RAB25, RAB2B, RAB5IF, RABGAP1, RALGAPA1, RALGPS1, RAMP1, RAP1GAP, RAP2C, RBAK, RBFA, RBM18, RBM19, RBM24, RBM45, RBMS1, RCC1L, RECQL4, REG3G, RELB, RESF1, RFT1, RFX1, RFX6, RGCC, RGS14, RHBDL3, RHOT1, RIC1, RIMBP2, RIMS3, RIOX2, RIPPLY3, RITA1, RNF213, RNF222, RNF39, RNF41, RNPEPL1, ROBO2, ROBO3, RPL26L1, RPS6KL1, RPUSD2, RRAGA, RRAGB, RRP1, RRP12, RSPH1, RSPO4, RTCB, RTL5, RTN1, RTN4RL1, RUFY2, S100A10, S100A14, S100A16, SACK1B, SACK1E, SACK1H, SAMD5, SAXO1, SAYSD1, SBSPON, SCAI, SCART1, SCCPDH, SCEL, SCGB3A2, SCLY, SCN2A, SCNN1G, SCUBE2, SDC1, SDSL, SEC62, SEL1L3, SERPINB8, SERPINH1, SERTM1, SESN3, SETDB2, SF3B4, SFN, SFT2D2, SFTPA2, SGCE, SH3GL2, SH3GL3, SH3RF2, SH3YL1, SHF, SHISA6, SHOC2, SHROOM1, SHTN1, SIGLEC15, SIM2, SKA2, SLC13A1, SLC17A3, SLC18A2, SLC1A4, SLC22A11, SLC22A12, SLC22A6, SLC22A8, SLC25A18, SLC25A22, SLC25A36, SLC25A42, SLC25A44, SLC25A45, SLC27A4, SLC27A6, SLC28A1, SLC2A14, SLC33A2, SLC35A5, SLC35C1, SLC35D4, SLC35F6, SLC37A1, SLC38A6, SLC39A12, SLC43A2, SLC44A2, SLC44A3, SLC45A1, SLC48A1, SLC49A4, SLC4A1, SLC51B, SLC5A11, SLC5A6, SLC60A1, SLC67A1, SLC6A14, SLC6A4, SLC7A10, SLC7A9, SLC9A4, SLCO1B3, SMAD6, SMCO4, SMG5, SMIM20, SMIM3, SMPX, SMR3B, SMURF2, SMYD5, SNAP25, SNCAIP, SNCG, SNTB1, SNTB2, SNUPN, SNX8, SOD1, SOD2, SORCS1, SORCS3, SOX3, SP140L, SPACA1, SPACA5, SPARCL1, SPECC1, SPEM2, SPICE1, SPIN1, SPP1, SPR, SPSB1, SPSB4, SPTBN2, SPTLC1, SQOR, SQSTM1, SRSF4, SRXN1, SSTR1, ST3GAL4, ST6GALNAC3, ST8SIA3, STAG2, STAT4, STEAP1, STEAP1B, STK38L, STOML1, STOX1, SULT1A1, SULT1A2, SULT1C2, SULT4A1, SUSD3, SV2C, SYT15, TAF8, TALDO1, TARS2, TAS2R1, TAS2R14, TBATA, TBC1D12, TBC1D20, TBC1D22A, TBL1Y, TBR1, TBX18, TBX4, TCEAL1, TCEAL3, TCEAL4, TCEAL6, TCN2, TDRD12, TDRKH, TECTA, TELO2, TENM3, TFEB, TFIP11, TFPI, TFPI2, TFRC, TGM3, THAP9, THEM4, THPO, TIA1, TINAG, TINAGL1, TJP3, TKT, TLE1, TLE4, TLE6, TLR9, TLX2, TM4SF1, TMCC2, TMEFF2, TMEM106C, TMEM132A, TMEM132C, TMEM150B, TMEM156, TMEM164, TMEM171, TMEM176A, TMEM176B, TMEM202, TMEM213, TMEM229A, TMEM231, TMEM245, TMEM31, TMEM40, TMEM43, TMEM45B, TMEM62, TMEM92, TMPRSS11D, TMPRSS12, TMPRSS7, TMSB15A, TMT1B, TNFRSF11B, TNFRSF19, TNFSF12-TNFSF13, TNIP1, TNKS2, TOMM40L, TONSL, TOP6BL, TP53AIP1, TP53INP1, TPBG, TPCN1, TPD52L1, TPK1, TRAK1, TRAP1, TRAPPC2, TREM2, TREML4, TREX2, TRH, TRIB1, TRIB2, TRIM10, TRIM15, TRIM16, TRIM21, TRIM25, TRIM34, TRIM50, TRIM54, TRIM55, TRIM6, TRIP6, TRPA1, TRPC3, TRPM4, TSC2, TSC22D1, TSC22D3, TSC22D4, TSKU, TSLIG3A, TSNARE1, TSPAN17, TSPAN5, TSPAN8, TTC23, TTC29, TTF1, TTR, TUBA4A, TUBA4B, TUBB1, TUBB2B, TUT1, TWF2, TXN, TXNRD1, UBA7, UBD, UBL7, UCK2, UGDH, UGT1A6, UGT1A8, UGT1A9, UGT2A1, UGT2B10, UGT2B15, UGT2B28, UGT2B4, UGT2B7, UGT3A1, UGT8, UHRF2, ULBP3, UNC45A, UNC79, UNKL, UPRT, UQCC4, UROD, USH1G, USP53, USP54, VARS1, VASH2, VDAC1, VDR, VGLL1, VN1R1, VNN1, VNN2, VOPP1, VPS18, VRK3, VSIG10, VSIG10L, VSTM5, VWA2, VWA5A, VWA5B1, WASHC3, WDR4, WDR48, WDR49, WDR55, WIF1, WNT11, WNT3A, WNT7B, WNT9A, XK, XKR5, XPO6, XXYLT1, YAF2, YARS1, YEATS4, YPEL5, ZBTB4, ZBTB43, ZBTB5, ZC3HAV1, ZC3HC1, ZCCHC12, ZDHHC13, ZDHHC17, ZDHHC6, ZFP3, ZFP41, ZFTRAF1, ZFYVE19, ZIC2, ZIM2, ZMAT4, ZMYM2, ZNF112, ZNF132, ZNF134, ZNF14, ZNF155, ZNF160, ZNF177, ZNF189, ZNF197, ZNF22, ZNF224, ZNF227, ZNF230, ZNF235, ZNF256, ZNF260, ZNF264, ZNF266, ZNF273, ZNF304, ZNF331, ZNF404, ZNF415, ZNF417, ZNF418, ZNF44, ZNF443, ZNF461, ZNF501, ZNF502, ZNF510, ZNF525, ZNF527, ZNF528, ZNF529, ZNF547, ZNF548, ZNF566, ZNF577, ZNF582, ZNF599, ZNF606, ZNF630, ZNF667, ZNF703, ZNF706, ZNF709, ZNF746, ZNF763, ZNF772, ZNF773, ZNF787, ZNF808, ZNF813, ZNF879, ZNF91, ZNF92, ZRANB1, ZSCAN31, ZSWIM8, ZYX
Column: 12672_2025_3017_MOESM4_ESM.xlsx-Sheet1-Gene

Paper: PMC12354425
